Paper: PMC3581491
Source: Rummagene, which extracts columns of genes from supplementary tables. Genes are given as human symbols even where the study used another organism, and not in the table's order.

Column: pone.0057793.pdf-2-Gene_Symbol
Genes (19): APPL1, CD82, CEP55, DTX1, DUSP6, EGR1, GFRA1, HIGD1A, LY6E, MAP3K1, NAE1, NRIP3, SPP1, SPRY4, STYXL1, TGFB2, TNFSF9, UHMK1, VEGFA

Column: pone.0057793.s008.docx-0-Gene_Symbol
Caption: cells (Figure S1, D). Out of the 191 annotated transcripts unique to U373-DTX1 cells (**Table S3**)  Complete list of differential expressed genes. (DOCX)  Click here for additional data file
Genes (173): A2M, ABCA3, ACSL5, ADAMTS1, ADAMTS2, AGPS, AHCTF1, AKR1C2, ALDH1A3, AMOT, ANKMY2, ANKRD28, APBB1, APPL1, AQP1, ARHGAP11A, ARHGDIB, ARRB1, ARSL, BARD1, BASP1, BLTP3B, BMPR2, BRCA1, C2CD5, CA11, CADM1, CCDC126, CD180, CD33, CD82, CDH11, CDH13, CEP55, CES1, CHML, CHORDC1, CILK1, CLASP2, CLDN4, CLMP, CMTM6, CPSF2, CSMD2, CTNNAL1, DCBLD2, DGAT2, DIAPH3, DOK4, DSE, DTX1, DUSP6, EEF1A2, EGR1, EIF1AX, EIF2AK2, EIF4H, EXOC2, F2R, FAIM2, FBN1, FBXL3, FER, FKBP10, FOS, FOXI1, FSTL1, GALT, GAS2L3, GFRA1, GLDC, GLO1, GLUL, GPSM2, GRK3, GSTP1, HBE1, HEATR5B, HECTD1, HIGD1A, HSPB8, IFITM2, IFT57, ILDR2, INTS2, ITGB4, KIF11, KIF13A, LAMA1, LDAF1, LIMA1, LRRFIP1, LY6E, MAP3K1, MBNL1, MCM8, MGAT1, MMP2, MYADM, MYO10, NAE1, NAMPT, NDC80, NIPBL, NKTR, NRIP3, NSUN5, NUP153, OAS1, P3H2, PARP8, PBRM1, PDE9A, PDGFA, PEAK1, PRSS35, PSMC6, QKI, RAB3D, RAB5A, RAD18, RBM24, RFX7, RGPD1, RGS9, RPP40, RYR3, SACS, SELENOW, SEZ6L2, SHLD2, SLC12A3, SLC12A7, SLC44A1, SLMAP, SMCHD1, SMG1, SOX4, SPANXA2, SPP1, SPRY4, SRSF10, STING1, STRN, STT3B, STYXL1, SULF1, SYT13, TBC1D3H, TGFB2, TGFBI, THBS3, TKTL1, TMPRSS3, TNFSF9, TNNT1, TOPBP1, TRIM38, TRIM41, UBE2E1, UBR2, UGCG, UHMK1, USP1, VEGFA, VIT, WDR47, WSCD1, XPO4, XPOT, ZDBF2, ZNF322, ZNF468
